Source: Rummagene, which extracts columns of genes from supplementary tables. Genes are given as human symbols even where the study used another organism, and not in the table's order.

Genes (13): ACKR2, C12orf57, C2, C3, C4A, C5, C6, C7, C9, DIO2, ID1, MAB21L3, UBA7
Column: mmc1.pdf-5-Sample

Paper: PMC12709939
